Paper: PMC3998875
Gene lists read by software from the paper's tables and supplementary files (Rummagene). Names were converted to human gene symbols, whatever the organism studied; row order is not kept.

Column: NIHMS56062-supplement-2.xlsx-Supplementary_Table_1-Supplementary_Table_1_Chromatin_library_lentiviral_knockdown_vectors
Caption: Viral vectors, antibodies and Q-PCR primers and probes are listed in **Supplementary Tables 1**
Genes (266): HDAC8, KMT5A, KDM5C, MTA1, RNF2, INO80C, EP400, VPS72, KDM1A, BAZ1A, GATAD2B, KMT5B, KDM2A, SMYD3, HDAC1, HDAC5, UHRF2, INO80D, HELLS, SRCAP, ASF1B, NSD3, TP53BP1, KDM6A, SIRT3, STAG2, SETD1A, SUV39H1, KDM5D, ATAD2, HMGB3, NSD2, CHAF1B, EPC2, KDM2B, PADI2, WDR5, ARID2, ACTL6A, HDAC2, SMARCA5, EED, MECP2, CBX2, RNF20, TRIM24, CHD9, MBD1, KMT2C, SMARCA4, UHRF1, CHD4, CHD2, INO80B, CHRAC1, HDAC11, GTF3C4, ACTL6B, JMJD1C, BAZ2A, BRD8, MTF2, KMT2E, SMARCD3, PCGF3, HDAC6, RBBP7, PCGF1, RCOR1, CBX6, SETMAR, BPTF, BRD9, ING4, PRMT3, BMI1, SMC3, DMAP1, DNMT3B, PADI4, RNF40, SMARCB1, INO80, SMYD2, ACTR8, KAT6B, MORF4L2, POLE3, ACTR6, HCFC1, ING2, KDM5B, KDM3B, SMC2, KDM4B, CDK2AP1, HDAC4, RUVBL2, RBBP4, DPF2, PRMT2, ING5, TRRAP, RBBP5, CBX8, L3MBTL3, SMYD4, YEATS4, SMARCD2, CLOCK, KAT8, NFRKB, KAT2B, BRD4, SETDB1, PADI3, KDM1B, SMARCC1, SETD2, RCOR2, SIRT7, PRMT7, CARM1, PHC3, KDM4D, SMARCE1, SUV39H2, TRIM33, PHC2, SIRT6, SMYD1, SIRT2, EZH2, HDAC10, CHD5, RING1, PRMT8, SETDB2, GATAD2A, SFMBT2, PRMT1, PHF2, JARID2, ZMYND8, ZBTB33, DPF1, CHD3, YY1, CTBP1, ACTR5, SMARCA2, NCOA2, PCGF6, CHD8, KDM4A, PCGF2, HDAC3, ASF1A, ING1, ASH2L, MORF4L1, KDM4C, SMARCD1, PHC1, INO80E, SMYD5, EHMT1, MBD3, PHF12, SIRT1, SFMBT1, PADI1, ARID1B, KMT2A, CTBP2, L3MBTL2, EP300, DOT1L, SMC1A, ACTB, CHAF1A, KAT5, PHF10, MBTD1, BRD3, NCOA3, NSD1, ZMYND11, MCRS1, TAF1, SET, CHD6, BAZ2B, ING3, L3MBTL4, SMC1B, CBX1, KMT5C, SMARCC2, CBX3, RUVBL1, PBRM1, EZH1, ARID1A, BRPF1, HDAC7, PRDM16, PHF1, UTY, BRD2, KDM3A, SMARCA1, EHMT2, KAT7, FBXO11, CBX4, MBD4, RSF1, CBX5, DPF3, DNMT3A, RAD21, HAT1, SUZ12, KAT2A, CECR2, BRD7, PRMT5, CHD7, HDAC9, TTC5, TFPT, MEAF6, TRIM28, PHF8, MEN1, EPC1, CREBBP, SETD7, SETD1B, ASH1L, BAZ1B, MBD2, ZNHIT1, MTA3, DNMT3L, SIRT4, PRDM2, CBX7, SIRT5, JMJD6, NCOA1, SCMH1, DNMT1, PHF19, BRWD1, PCGF5, MTA2, L3MBTL1, PRMT6, CHD1L, ZEB1, ELP3, CHD1, KAT6A, STAG1

Column: NIHMS56062-supplement-2.xlsx-Supplementary_Table_3-Supplementary_Table_3_Genes_identified_as_screening_hits
Caption: Viral vectors, antibodies and Q-PCR primers and probes are listed in **Supplementary Tables 1**
Genes (14): KMT2A, RNF40, EPC2, EPC1, PADI2, KMT2E, SMARCD3, CBX2, SMARCC2, KDM3A, TRIM24, MEN1, SMYD1, TTC5

Column: NIHMS56062-supplement-2.xlsx-Supplementary_Table_8-Supplementary_Table_8_Gene_sets
Caption: Viral vectors, antibodies and Q-PCR primers and probes are listed in **Supplementary Tables 1**
Genes (118): FBXL14, TRPM8, ARID1B, CENPV, TOP2B, ATAD2B, STXBP5, CREBZF, RDX, TRIM59, RPL36AL, KRIT1, NCOR1, SNX13, TMEM267, GDA, CERS6, HJURP, CHD2, SKA3, SNX9, MBNL1, HECTD1, DNAAF2, PTGR3, RUNX2, UBE3A, HOXA9, TOGARAM1, ARID2, MED13L, JMJD1C, ORMDL1, ZBTB1, SENP6, CRLF3, ANKIB1, RSBN1L, CDKN1B, HERPUD2, EPM2AIP1, TCF12, HOXA3, REEP3, ZNF800, GABPB1, TMEM181, ZBTB25, FNDC3A, CDK17, EYA1, SMC4, KIF11, MARCHF7, GFI1, CDK13, SIX4, PDS5A, ECPAS, B4GALT6, SESN1, SERP1, PIGL, PURB, CDK6, UBE2K, PDE3B, CYTIP, PHTF1, WAC, HPGD, MTDH, MEIS1, BAZ1A, MYB, MSL2, METTL5, RAP1GDS1, RNF220, HOXA10, ERBIN, BAZ2B, MRPL57, PMS1, KLHL28, MROH2A, SLMAP, TSHZ1, VCPIP1, REV1, PHIP, SIX1, MPPE1, EIF2A, PCMTD1, NAA16, C9orf85, PGK1, ABHD17B, DCUN1D1, SMIM14, MGAT2, SLTM, FCHO2, RREB1, DOCK8, TSC22D2, WNK1, HIPK3, VPS54, ST8SIA4, SFI1, CNOT6L, SGK3, TNPO1, LPAR6, HOXA7, NIPBL

Column: NIHMS56062-supplement-2.xlsx-Supplementary_Table_8-Unnamed_1
Caption: Viral vectors, antibodies and Q-PCR primers and probes are listed in **Supplementary Tables 1**
Genes (448): LRFN5, DUSP9, LHX9, FOXP2, HOXA1, HOXB3, ADM, SLC30A3, CYP26A1, NFIX, NEUROG2, IRF2, POU4F1, POU4F2, SIDT1, HS3ST1, CDH11, EPHA5, PTGR3, ZIC1, NKX2-2, FOXL2, GRIN2A, GSC, KIRREL3, TMEFF2, CORIN, ONECUT2, HOXA2, POU3F3, EPHA7, HOXD9, VSX1, SEMA6D, CLSTN1, ZC3HAV1, SIX3, CDX2, HOXB2, EFNB2, NTF3, GPR50, SLITRK5, PRDM16, NEUROG1, FGF9, PDX1, FZD1, SMARCA2, VGLL2, SPON1, TLX2, NKX2-3, CDKN1C, MDGA2, IRX3, OLIG1, NEFL, FOXA2, FEV, NKX6-2, BHLHE41, HOXA3, DLL1, HOXB13, PROX1, ADCY8, LOXL3, CAV1, OLIG3, MTO1, BMP4, BMP6, CDK5R2, SIX6, PDGFRA, COLEC12, HMX1, BARX1, ASCL1, PAX6, GADD45G, OCLN, DACH1, PTPRU, RTN4RL1, POU3F4, KCNK12, RELN, GNAL, CCND2, TRHDE, HOXB8, DLL4, NR2E1, TYMP, EVX1, DMRT3, NOL3, HOXC6, GRM6, GAB1, HPCAL4, FGFR3, PITX3, BCL11A, IL15RA, ADAMTS1, HOXB7, KCNA1, CDK14, ISL2, TDRD6, GATA5, ALX4, HOXA4, LSM2, CBLN2, SHOX2, TBX5, SIX1, HOXD10, FOXF2, HOXD11, IGDCC3, FLI1, NR2F2, COMP, FOXD1, BACH2, REM1, PCDH10, FOXA1, IRX5, EN2, SLC32A1, SOX21, ST8SIA2, BHLHE23, EGR2, LMO1, COL27A1, NHLH2, FLRT2, WNT3, FOXE1, NKX3-2, PHOX2B, NAE1, CXCR4, GFRA2, PFDN4, LHX6, CCR9, TACSTD2, RGS20, DKK2, WNT5A, HOXA6, ATF3, ADRA2B, FOXD4, PAX2, STXBP6, CBX4, COL4A1, LRRTM1, EN1, BHLHE22, CHRM4, OSR2, WT1, PCDH8, HOXB6, FLT1, FZD8, CYP24A1, HSPA1B, GRIK2, HMGA2, LMX1A, ALX3, HOXB5, PINX1, FBN1, CHST2, CCBE1, HOXC9, ALOXE3, GDF6, PITX1, SLITRK3, LRBA, FRZB, FBN2, PITX2, SHC3, SRD5A2, HTR6, FFAR4, AR, GFRA1, CNR1, BCAN, RAX, RYR2, CBX8, SERPINE2, HSPA1A, IRS4, LMBRD1, TNXB, CNTNAP1, PCDH18, NPTX1, HES7, RAB20, TBX15, MSX1, CRABP1, CRHR1, CALN1, DLX2, EBF2, TRPC5, HLX, ARG2, OSR1, KCNA6, TBX2, CDH22, PAX7, SCARF2, PCDH7, HOXB1, EFNA5, MAB21L1, TLX3, NKX2-1, PHLDA2, WNT2B, ATOH8, DLX3, TNFAIP2, SIM1, SLC23A3, NTN1, CREB1, GPR150, PTGER4, SHH, WRAP73, GBX2, HAPLN4, ADGRA2, COL19A1, TBX20, NRN1, SIX2, TBX4, ALDH1A2, GBF1, IRF5, DMRTA1, LRAT, FOXQ1, COL4A2, CDH13, FLT3, SFRP5, NETO1, PTPRT, HAND1, MFSD2A, DIO3, GRM8, ALX1, TBR1, CEBPA, HOXA13, GALNT17, TOX, GAD2, HSF4, VAX1, IGF2, ST8SIA3, PPM1L, PAX3, NOL4, AVPR1A, PCDH1, GATA4, NEUROD2, NPAS2, UNC5C, PRKAG2, PANK4, BUB3, GHSR, DGAT1, LRP8, HOXA11, EGR3, CDKN2C, GRID1, PODXL, SSTR4, EOMES, SLITRK4, LRRN1, PAX5, ADRB1, ADRA1D, IRX2, LHX2, HS3ST3B1, DGAT2, HOXC8, BMP7, CNTFR, GDNF, ADAMTS19, CYP1B1, NEUROG3, LHX5, MAFB, RSRC1, CYP27B1, FZD2, OTX1, CXCL12, IRX1, AATF, SEMA6A, HOXA10, CXXC4, FOXC2, EFHD1, FGF3, NKX2-5, UNC5B, LMX1B, CHST8, GATA3, CD14, RNF150, LEF1, POU3F2, ZNRF4, HOXD8, PHPT1, ADRA1A, CDH4, EPAS1, ARHGAP20, SSTR1, ZFPM2, MAB21L2, ID3, UCN, INSM1, ZEB2, PPP1R14C, HTR1B, PAX8, NRP2, KCNC4, ATOH1, STIL, PKP1, GATA6, OVOL1, PRDM8, OTP, FGF8, SFXN3, TIAM2, ZIC4, HOXB4, HOXD12, CDH8, SLIT2, NKX6-1, MSX2, GSX1, SOX9, JUN, CDH2, NEFM, FOXC1, HOXA5, DLX1, ZFPM1, TCF21, UNC5D, RASGRF1, HOXC10, COL12A1, WNT16, MNX1, ZAR1, DRD4, MYC, UBE2J1, VSX2, ONECUT1, NFATC1, SLC16A2, ADAMTS5, BARX2, DPF3, HMX2, NRP1, HOXD13, TBX3, VAX2, HES5, DLX4, FLT4, CNIH3, POU4F3, RTN4RL2, GDF7, ASB3, IGFBP5, GABRA1, SOX18, DMRT2, TWIST2, PLXNC1, OLIG2, FGF5, PAQR9, TLX1, WNT1, CPEB2, COL2A1, HTR1A, CPNE7, SOX3, THBD, HEY2, HSPA1L, PAX1, MEIS1, HOXC12, NTRK3

Column: NIHMS56062-supplement-2.xlsx-Supplementary_Table_8-Unnamed_2
Caption: Viral vectors, antibodies and Q-PCR primers and probes are listed in **Supplementary Tables 1**
Genes (453): THRAP3, DTL, RAD50, DPH3, EXOSC1, TRIM27, ATG9A, DERL2, REX1BD, IFRD1, ATF4, HSPA14, ZBTB44, EEF1B2, ATP6V1F, LSM2, LRSAM1, MRPL57, PTPA, NFKBIL1, RRM2, VARS2, SGO2, LDHA, CHTOP, BIVM, GDF9, CLNS1A, MAT2B, RPL18A, ATP5F1C, AMD1, TARDBP, TFAP4, RPL35A, GNAS, ESPL1, IPMK, MAP3K12, CLPP, DDX54, LEAP2, TMEM97, DARS2, UNG, DRC9, PAICS, RPL32, MRPS28, SF3A1, PMF1, FNBP4, CSTF1, LMLN, TIMM9, ZCCHC7, GMPS, NACA, CCT3, TBC1D17, NMRAL1, NUDCD2, HSP90AA1, SF3A2, RPL37, STK40, PHAF1, MCM4, MRPL36, CDK4, SERBP1, ZNF148, CDT1, CHCHD1, MRPS30, CCND1, PDIA4, ATIC, BCLAF1, RNF4, PRKAB1, PRMT1, STC2, PNN, RAF1, TSACC, TOMM20, ZGPAT, RLBP1, RPS26, ATP5MC2, ZNF189, HSD17B12, TUBB4B, CCT4, RBKS, RCC1, KIN, SOD1, WEE1, ERH, TARBP2, ARV1, ZNHIT2, NDUFA13, DBR1, RPLP2, GTF3C4, HSPD1, AURKB, LMAN2, SNRPA, TAF15, FN1, ATG16L1, NUDT19, ANAPC10, DARS1, KLF16, SP1, TRIP13, OCEL1, RPS12, HNRNPA1, NOP2, CBX5, RBM39, RNMT, NUTF2, HNRNPR, ALKBH2, HSPE1, SUMF1, DLST, YBX1, RPL27A, ATAD2, PRPF19, TNPO3, GMFB, SLC16A1, PLOD3, SDE2, PRDX1, INTS5, UQCRQ, DDX31, TEPSIN, COG4, HDLBP, POP7, ZBTB37, POLR3B, ELP1, DNAJB4, SPMAP1, DBT, PRMT7, ZNF451, ALAD, AASDHPPT, RCCD1, COX8A, MYO1G, ATP5IF1, PTBP1, CKAP2L, RPS14, ADHFE1, WDR75, UBAP2, RPL28, MMAA, POLH, TUBB, NT5C3A, CCT7, AAAS, NVL, SLC25A32, SF3B3, ADPGK, ZNF444, CANX, MAF1, SCAMP4, RPS11, SNX5, PLA2G6, KIF20A, TRAPPC4, OSER1, ANKRD10, SNRPA1, CFAP96, RSL1D1, CFL1, PIGW, NPM1, ARFRP1, ATAD3A, RPLP1, HMGA1, UHRF1, MRPL12, TSSK6, UBQLN4, PRPF6, ABCB8, BIRC2, RPS24, RPS27A, MIMS1, ILF3, MCM5, CDNF, RPL3, OXNAD1, EPRS1, PPAN, RHBDD3, QTRT2, ARMC8, XRN2, CEP95, SLC25A39, ZFP36L2, RPL18, SS18, OSGEP, LRRC40, RGS14, CETN3, RDH10, DYNC2I2, LUC7L, EIF3B, ANKRD37, AHI1, ABCE1, MGME1, TCP1, NOLC1, AMH, EIF2S2, RAD1, HNRNPM, ARRDC5, TUBA3C, PPP4R3B, FUBP1, CENPO, RPL23, SLC9A8, LNPEP, SAMD10, NMD3, NUP50, POGLUT2, CDCA7L, PLEKHJ1, ELK4, XPO5, RITA1, NFYC, CNOT4, RACK1, ADH5, KCNK5, HNRNPH1, EWSR1, RRS1, CBX3, AURKA, KCTD9, MTHFD1L, ATF7, STX12, SKA3, PTGES3, SNRPE, G3BP1, CISD1, LAMTOR2, FASTKD4, SARS2, MRPL18, TIAL1, TOE1, METTL23, SLC33A1, SLC3A2, PPIA, RANBP1, CNIH4, MUS81, EEF1A1, ALKBH7, GAR1, ZMYND12, MRPL49, ERCC6L2, MTHFD1, MUTYH, AKAP19, TRMT2A, PPP1R15B, CENPL, B3GNT7, TCEA1, HNRNPA2B1, RPS13, ATP5F1E, NOP56, NDOR1, GNPAT, LSM14A, RANBP2, PSAT1, SOS1, HELLS, BABAM2, TNFAIP1, RAB25, EBNA1BP2, ATP23, TRIM8, BLM, DHX9, SPHK2, TACC3, ENO3, SPTBN1, NABP2, AEN, PLIN3, S100A13, CCNI, DDB1, PFN1, ST13, CCT8, FSAF1, JMJD6, JUNB, RPL14, RPS3, SLC7A6OS, RTCA, BRD8, MSH4, PSME3, COX5A, TRMT10A, CAPRIN1, DDX39A, UTP4, AKT1S1, SMARCAD1, MRPL50, SUZ12, IPO7, PRR11, HMMR, TAF12, NDUFS6, MYDGF, NOL11, GTF2IRD2, U2SURP, MIS12, MCM6, SRSF1, KBTBD3, MMP14, MANF, RPL23A, DDX5, PRPF38B, PPCS, PLK4, VPS16, SLBP, SUPV3L1, INCENP, IP6K1, KIFC1, PNPLA2, PCBP1, RPL7, CNBP, RNF41, EIF3A, CSNK2A1, ZNHIT1, PTMA, IFT20, CSDE1, HOOK2, NFE2L1, UBE2I, CRAT, RCC1L, SLC6A9, ZDHHC16, IARS1, RPS25, TKFC, PASK, DCAF11, PRKDC, HSP90B1, AGPAT5, EIF5A, TM9SF4, RPS27L, LAPTM4A, RPS19, SLC25A10, RAB34, INTS7, CACYBP, DDX17, TOPORS, XPNPEP3, NEK8, MRPS12, PPID, MAN1B1, BRIX1, CFI, DNAJC8, ANP32B, NUCLEOLIN, PIDD1, MRPL17, EEF2, NME2, TRNT1, TRAPPC6B, ADSL, DCAF13, ZFP41, SEH1L, TRMO, SESN2, IMP4, PPP1R7, FCHSD2, EIF4A2, C9orf43, NDUFS1, SLC5A5
